Paper: PMC10897489 (part 3 of 4)
Gene lists read by software from the paper's tables and supplementary files (Rummagene). Names were converted to human gene symbols, whatever the organism studied; row order is not kept.

Column: 44319_2023_43_MOESM2_ESM.xlsx-Fig_4B-id_query; 44319_2023_43_MOESM2_ESM.xlsx-Fig_4B-id_mapped; 44319_2023_43_MOESM2_ESM.xlsx-Fig_4B-id_concat; 44319_2023_43_MOESM2_ESM.xlsx-Fig_4B-global_input_table_grp_anno
Genes (1248): AAAS, AAR2, AATF, ABCB7, ABCC4, ABCD2, ABCD3, ABCE1, ABCF1, ABCF2, ABI1, ABL2, ABT1, ACAA1, ACACA, ACADM, ACLY, ACOT9, ACOX1, ACSL3, ACSL4, ACTA1, ACTG1, ACTN1, ACTN2, ACTN4, ADAR, ADARB2, ADD1, ADNP, AFAP1, AGAP1, AGAP3, AGK, AGL, AGO1, AGO2, AGO3, AGRN, AHCTF1, AHCY, AIF1L, AIFM1, AIMP1, AIMP2, AIP, AKAP8, ALDH18A1, ALDOA, ALG1, ALYREF, ANLN, ANO6, ANXA1, ANXA2, ANXA5, AP1B1, AP1G1, AP1M1, AP2A1, AP2A2, AP2B1, AP2M1, AP2S1, AP3B1, AP3D1, AP3M1, API5, APOBEC3H, APOL2, AQR, ARAF, ARAP1, ARCN1, ARF4, ARID2, ARL1, ARMC8, ARPC2, ARPC5, ASCC3, ASF1A, ASNS, ASPH, ATG2A, ATP5MG, ATP5PD, ATP5PO, ATP6AP2, ATP6V1D, ATP9A, ATR, ATXN2, AUP1, B3GALT4, BAG2, BAG3, BAG6, BASP1, BBX, BCAS2, BCCIP, BIRC6, BMS1, BOLA2, BOP1, BPTF, BRD7, BTAF1, BTF3, BUB3, BUD13, C19orf53, C1QBP, C6orf58, CALD1, CALM2, CALR, CAND1, CAP1, CARF, CARM1, CASC3, CAV1, CBR1, CBR3, CBX8, CCAR1, CCAR2, CCDC59, CCDC6, CCN6, CCNC, CCNT1, CCNY, CCPG1, CCT6A, CD2AP, CD44, CD59, CDC42BPB, CDC42EP1, CDC5L, CDC73, CDK1, CDK12, CDK13, CDK2, CDK4, CDK9, CDKN2A, CDO1, CDYL, CEBPB, CEBPZ, CELF1, CENPB, CEP44, CEPT1, CERS2, CHD3, CHD4, CHD8, CHERP, CHTOP, CISD3, CKAP4, CKAP5, CLIC1, CLINT1, CLN6, CLPX, CLU, CMBL, CNIH4, CNNM3, CNNM4, CNOT1, CNOT9, COASY, COBL, COG7, COIL, COPA, COPB1, COPB2, COPE, COPG1, COPS7A, COPS8, COX5B, COX6C, CPSF1, CPSF2, CPSF3, CPSF4, CPSF6, CPSF7, CPT1A, CPVL, CRACD, CRKL, CRTAP, CSDE1, CSE1L, CSK, CSN2, CSNK2B, CSRP1, CSRP2, CSTF1, CSTF2, CSTF3, CTBP2, CTCF, CTR9, CUL2, CUL4A, CUX2, CWF19L1, CXCR4, CYCS, DAB2, DAG1, DAPK1, DBR1, DCAF1, DCD, DCP1A, DCTN1, DCTN2, DCTN3, DCTN4, DCTN6, DCUN1D3, DDB1, DDOST, DDR2, DDTL, DDX1, DDX10, DDX17, DDX18, DDX20, DDX21, DDX23, DDX24, DDX27, DDX28, DDX31, DDX3X, DDX41, DDX42, DDX46, DDX47, DDX5, DDX50, DDX51, DDX52, DDX54, DDX55, DDX56, DDX6, DDX60, DECR1, DECR2, DGCR8, DHRS9, DHX15, DHX16, DHX29, DHX30, DHX33, DHX36, DHX37, DHX57, DHX8, DHX9, DIDO1, DKC1, DLD, DLG1, DMD, DNM1L, DNM2, DNMT1, DOCK5, DOCK7, DPM1, DRG1, DSG1, DSG2, DUS3L, DUT, DVL2, EBNA1BP2, EBP, ECE1, ECH1, EDC4, EDF1, EEA1, EEF1A1, EEF1B2, EEF1D, EEF1G, EEF2, EEFSEC, EFHD1, EFHD2, EFR3A, EHD3, EIF2A, EIF3A, EIF3B, EIF3C, EIF3D, EIF3E, EIF3F, EIF3G, EIF3H, EIF3I, EIF3J, EIF3L, ELAVL1, ELOC, ELP1, ELP2, EMC1, EMC3, EMC7, EMD, EMG1, ENY2, EP300, EPB41, EPHA2, EPHB4, EPPK1, ERAL1, ERBIN, ERCC3, ERCC5, ERP29, ESF1, ESYT1, ESYT2, ETFB, EWSR1, EXOC8, EZH2, FADS1, FAF1, FANCI, FARP1, FAS, FBLN1, FBN2, FBXO22, FBXO3, FCF1, FEN1, FGD4, FGF2, FHL1, FHL2, FKBP4, FLII, FLNA, FLNB, FLOT1, FLOT2, FMNL1, FMNL2, FMR1, FOXK1, FRG1, FSCN1, FUBP1, FUBP3, FUS, FXR1, FXR2, FYN, FYTTD1, G3BP1, G3BP2, GALK1, GANAB, GBF1, GCC2, GCN1, GET3, GFM1, GFPT1, GID8, GIPC1, GLCE, GLE1, GMDS, GNA11, GNAI1, GNAI2, GNAI3, GNL3, GNL3L, GOLM1, GOPC, GPAA1, GPC1, GPD2, GPRC5A, GRSF1, GRTP1, GRWD1, GSDME, GSTK1, GSTM3, GSTO1, GSTP1, GTF2I, GYS1, GYS2, H1-10, H2AX, H2AZ2, HACD3, HACL1, HADHA, HADHB, HAGH, HAT1, HAUS5, HAX1, HBB, HCFC1, HDAC1, HDAC2, HDAC6, HDHD5, HERC2, HERC5, HFE, HGS, HINT1, HIP1, HIP1R, HK1, HK2, HLA-B, HLTF, HMGA1, HMGB1, HNRNPC, HNRNPD, HNRNPK, HNRNPL, HNRNPM, HNRNPR, HNRNPU, HPDL, HPS3, HPS6, HSD17B10, HSPA9, HSPB1, HUWE1, HYOU1, ICAM1, IDE, IDH3A, IDH3G, IFIT1, IFIT2, IGBP1, IGF1R, IGF2R, IKBIP, ILF3, ILK, IMP3, IMP4, INF2, INPPL1, IPO4, IPO5, IPO7, IPO9, IRS2, ISG15, IST1, ITCH, ITGAL, ITIH2, ITPKA, ITPR1, ITPR3, IWS1, JMY, JUNB, KANK2, KCTD3, KDM1A, KDM3B, KEAP1, KGD4, KHSRP, KIF5B, KLC1, KNOP1, KNTC1, KPNB1, KRI1, KRR1, KRT36, KRT7, KRT8, KSR1, KTN1, KYNU, LAMA5, LAMP1, LARP1, LARP4, LARP7, LAS1L, LBR, LDHA, LDHB, LEO1, LIMA1, LIN7C, LLPH, LMAN1, LMAN2, LMNA, LMNB1, LMNB2, LMO7, LPP, LRBA, LRCH3, LRP8, LRWD1, LSG1, LSM12, LSM6, LSR, LTV1, LUC7L, LUZP1, LYAR, LYN, MACF1, MAIP1, MAP1S, MAP4, MAP7, MAPKAP1, MARK2, MARK3, MAT2B, MATR3, MAVS, MBD3, MCAM, MCM2, MCM3, MCM4, MCM5, MCM6, MCM7, MCMBP, MDN1, MED1, MED12, MED14, MED16, MED17, MED27, MEF2D, MEPCE, MFAP1, MGAT2, MGST3, MICA, MISP, MLEC, MLH1, MLKL, MMGT1, MMS19, MND1, MOGS, MON2, MORC2, MOV10, MPDZ, MPHOSPH10, MPP7, MPRIP, MRE11, MRTO4, MSH2, MSH6, MSI2, MT-CO2, MTA1, MTA2, MTDH, MTOR, MTPAP, MTREX, MTUS1, MTX2, MUC1, MVP, MYADM, MYCBP, MYH10, MYH9, MYL1, MYL6B, MYL9, MYO10, MYO19, MYO1B, MYO1C, MYO1E, MYO5A, MYO5C, MYO6, MYOF, MYPN, NAA15, NASP, NAT10, NAV2, NBN, NCBP1, NCBP3, NCLN, NCOA5, NCS1, NDC1, NDRG3, NEDD1, NEK9, NELFB, NEMF, NEXN, NFKB2, NGDN, NGLY1, NIP7, NIPBL, NKRF, NME2, NME7, NMT1, NOB1, NOC2L, NOC3L, NOC4L, NOL10, NOL11, NOL6, NOL7, NOL9, NOLC1, NOMO2, NONO, NOP10, NOP14, NOP16, NOP2, NOP53, NOP56, NOP58, NOS1AP, NPM1, NQO1, NRBP1, NSA2, NSF, NSUN2, NSUN5, NTPCR, NUBP2, NUDC, NUDT21, NUDT5, NUFIP2, NUMA1, NUMB, NUP35, NUP50, NUP88, NUP98, NUSAP1, NUTF2, NXF1, OASL, OAT, ODR4, OGT, OLA1, OPA1, ORC1, OS9, OSBP, OTUB1, OTUB2, OXA1L, P3H1, P4HA1, P4HA2, P4HB, PA2G4, PABPC1, PABPC4, PACS1, PAF1, PAK3, PALLD, PALM, PALM2AKAP2, PARD3, PARK7, PARN, PARP1, PATL1, PBRM1, PCBP1, PCBP2, PCID2, PCM1, PCNP, PDCD11, PDCD4, PDCD5, PDCD6, PDE3A, PDE4D, PDE8A, PDIA3, PDIA4, PDIA6, PDRG1, PDS5A, PDS5B, PEG10, PELP1, PEX1, PFDN2, PFDN5, PFDN6, PGAM1, PGAM5, PGK1, PGP, PHB1, PHB2, PHC3, PHF5A, PHGDH, PI4KA, PIGK, PIGS, PIGT, PKP2, PKP3, PKP4, PLCD3, PLD1, PLEC, PLIN3, PLIN4, PLK1, PLOD1, PLOD2, PLRG1, PML, PMPCB, PNO1, PNPT1, PODXL, POGZ, POLDIP3, POLR1E, POLR1G, POLR2A, POLR2B, POLR3B, POLR3D, POLR3E, PON2, POP1, POP4, POP7, PPIA, PPIB, PPIH, PPP1CA, PPP1CB, PPP1R12A, PPP1R12B, PPP1R13L, PPP4R1, PPP6R1, PPP6R3, PPT1, PRDX1, PRDX2, PRDX3, PRDX4, PRDX6, PRKDC, PRKRA, PRMT1, PRPF19, PRPF3, PRPF31, PRPS1, PRPS2, PSMD1, PSMD2, PSMD3, PSMD4, PSMD5, PSMD6, PSMD7, PSMD8, PSME1, PSME2, PSPC1, PTBP1, PTBP2, PTBP3, PTCD1, PTCD3, PTGES2, PTK2, PTPRE, PTPRF, PTPRK, PUF60, PUM2, PUM3, PURA, PURB, PUS1, PUS7, PWP1, PXDN, PYCR2, PYGL, QSOX2, RAB13, RAB14, RAB15, RAB18, RAB1A, RAB1B, RAB30, RAB35, RAB5A, RAB5C, RAB6A, RAB7A, RAC1, RACK1, RAD21, RAD50, RAET1G, RAI1, RAI14, RALA, RALB, RALY, RAN, RAP1A, RAP1B, RAP2A, RAP2B, RBBP4, RBBP6, RBBP7, RBM10, RBM12, RBM14, RBM15, RBM17, RBM25, RBM28, RBM33, RBM34, RBM39, RBM4, RBM42, RBM45, RBMS1, RBMX, RBP2, RCC2, RCL1, RCN1, RCOR3, RDH10, RDH11, RDH13, REV1, REXO4, RFC1, RFC2, RFC3, RFC4, RFC5, RFTN1, RGS11, RHEB, RHOA, RHOG, RHOT2, RIF1, RIN1, RIOK1, RIOX1, RMDN3, RNF10, RNPS1, RO60, ROR2, RP2, RPA1, RPA2, RPAP1, RPAP3, RPF1, RPF2, RPL14, RPN1, RPN2, RPP25, RPP30, RPP38, RPP40, RPRD2, RRAD, RRAS2, RRBP1, RRM1, RRP1, RRP12, RRP15, RRP1B, RRP7A, RRP8, RRS1, RSU1, RTCA, RTCB, RTL8A, RTN4, RTRAF, SACM1L, SAFB2, SAMM50, SAP18, SAP30, SAR1A, SARNP, SART3, SBDS, SCIN, SCN2A, SCP2, SCRIB, SCYL1, SDF2, SDHA, SDHB, SEC13, SEC63, SENP1, SENP3, SETX, SF3A1, SF3A2, SF3A3, SF3B1, SF3B2, SF3B5, SFPQ, SFXN1, SFXN3, SGPL1, SIAH1, SIPA1, SKIC2, SKIC3, SKIC8, SKP1, SLC25A10, SLC30A1, SLC31A2, SLC43A2, SLIRP, SLTM, SLX9, SMAD2, SMARCB1, SMC1A, SMC2, SMC3, SMC4, SND1, SNIP1, SNRPA, SNRPD1, SNRPD2, SNRPD3, SNTB1, SNTB2, SNW1, SNX1, SNX18, SNX2, SNX27, SNX33, SNX6, SNX9, SOAT1, SON, SPAG9, SPC24, SPCS2, SPECC1, SPECC1L, SPTBN1, SPTLC2, SQOR, SRBD1, SRC, SRP14, SRP54, SRP68, SRP72, SRPK1, SRPK2, SRPRA, SRPRB, SRRM2, SRRT, SRSF1, SRSF2, SRSF3, SRSF5, SRSF6, SRSF7, SRSF9, SS18, STAG2, STAT1, STAT3, STAT6, STAU1, STAU2, STEEP1, STIP1, STK24, STK3, STK4, STMN1, STOM, STRA6, STRAP, STRBP, STRN, STRN3, STT3B, SUGP2, SUPT5H, SUPT6H, SURF4, SURF6, SVIL, SYK, SYNPO, SYTL4, TAF1C, TAF2, TANC1, TANC2, TASOR, TBCB, TBL2, TBL3, TBP, TCAF1, TDRD3, TECR, TELO2, TES, TEX10, TFB1M, TFG, TFRC, TGM2, THOC2, THOC6, TIAL1, TIMM13, TIMM29, TIMM44, TIMM50, TIMM8B, TJP2, TKT, TLE3, TLN1, TMA7, TMCO1, TMED4, TMED9, TMOD1, TMOD3, TMX2, TNPO1, TNS3, TOE1, TOP1, TOP2A, TOP2B, TOP3B, TPD52, TPD52L1, TPM1, TPM2, TPM4, TPP1, TPR, TPRN, TPT1, TRA2A, TRA2B, TRAP1, TRIM28, TRIO, TRIP12, TRIP6, TRIR, TRMT1L, TRMT61A, TRPC5, TRRAP, TSPO, TSR1, TSR3, TTC27, TTI1, TUFM, TUT7, TWF1, TXLNG, TXNIP, TXNRD1, TYRP1, U2AF2, U2SURP, UBA1, UBE2I, UBE2O, UBE3C, UBL4A, UBL5, UBR4, UBR5, UBXN1, UCHL5, UFD1, UGDH, UMPS, UPF1, UPF2, UQCRC1, UQCRC2, UQCRQ, USO1, USP9X, UTP11, UTP15, UTP18, UTP20, UTP4, UTP6, UTRN, UTS2, UXT, VAPA, VAPB, VAT1, VDAC2, VDAC3, VPS16, VPS18, VPS35, VPS4A, VPS52, VRK2, WDHD1, WDR1, WDR12, WDR26, WDR3, WDR33, WDR36, WDR43, WDR46, WDR5, WDR55, WDR6, WDR70, WDR74, WDR75, WDR77, WDR82, WIZ, WLS, WNK1, XPO1, XPO5, XPR1, XRCC1, XRCC5, XRCC6, XRN1, XRN2, YIPF5, ZBBX, ZC3H8, ZCRB1, ZFP91, ZFR, ZGPAT, ZMYM4, ZNFX1, ZYX

Column: 44319_2023_43_MOESM2_ESM.xlsx-Fig_EV4B-id; 44319_2023_43_MOESM2_ESM.xlsx-Fig_EV4B-id_mapped; 44319_2023_43_MOESM2_ESM.xlsx-Fig_EV4B-id_concat
Genes (2040): AAAS, AARS1, AATF, ABCB10, ABCB6, ABCB7, ABCC1, ABCD1, ABCD3, ABCE1, ABCF1, ABCF2, ABHD12, ACACA, ACAD9, ACADVL, ACAT1, ACBD3, ACBD5, ACIN1, ACLY, ACOT8, ACP1, ACP2, ACSL3, ACSL4, ACTB, ACTG1, ACTL6A, ACTL8, ACTN1, ACTN4, ACTR1A, ACTR2, ADAM10, ADAM9, ADAR, ADI1, ADNP, ADPGK, ADSS2, AFAP1, AFG2A, AFG3L2, AGK, AGPS, AGRN, AGTPBP1, AGTRAP, AHCTF1, AHCY, AHNAK, AHSA1, AIFM1, AIMP1, AIMP2, AIP, AK2, AKAP1, AKAP12, AKAP13, AKAP8, AKAP8L, ALB, ALCAM, ALDH18A1, ALDH3A2, ALDH7A1, ALDOA, ALG1, ALG2, ALG5, ALPI, ALYREF, AMMECR1, ANAPC7, ANKFY1, ANP32A, ANP32B, ANP32E, ANXA1, ANXA11, ANXA5, ANXA7, AP1B1, AP1G1, AP1M1, AP1S1, AP2A1, AP2A2, AP2B1, AP2M1, AP2S1, AP3B1, AP3D1, AP3M1, APMAP, APOBEC3C, APOL2, APOO, APOOL, APPL1, AQR, ARCN1, ARF4, ARFGAP1, ARFGEF2, ARFIP2, ARG1, ARGLU1, ARHGAP17, ARHGDIA, ARHGEF2, ARL1, ARL6IP4, ARL6IP5, ARL8A, ARL8B, ARMCX3, ARPC3, ASCC3, ASNS, ASPH, ASS1, ATAD1, ATAD3A, ATAD3B, ATL2, ATL3, ATOX1, ATP11C, ATP13A1, ATP1A1, ATP1B1, ATP1B3, ATP2A2, ATP2B1, ATP2B4, ATP2C1, ATP5F1A, ATP5F1B, ATP5F1C, ATP5F1D, ATP5ME, ATP5MG, ATP5MK, ATP5PB, ATP5PD, ATP5PF, ATP5PO, ATP6AP1, ATP6AP2, ATP6V1A, ATP6V1H, ATR, ATXN10, ATXN2L, AUP1, AURKA, AZGP1, B2M, B3GAT3, B4GALT1, BAG2, BAG3, BAIAP2, BAIAP2L1, BASP1, BAX, BCAM, BCAP31, BCAS2, BCL2L13, BCLAF1, BCS1L, BID, BIRC6, BLMH, BMS1, BNIP1, BOLA1, BOP1, BPNT2, BRAT1, BRI3BP, BRIX1, BSG, BST2, BTF3, BUB3, BYSL, BZW1, BZW2, C11orf98, C1QBP, C1orf35, C5orf15, CACYBP, CAD, CALML5, CALR, CALU, CAND1, CANX, CAP1, CAPN1, CAPNS1, CAPRIN1, CAPZA1, CAPZA2, CAPZB, CARHSP1, CARM1, CARMIL1, CARS1, CASP14, CAST, CAT, CAV1, CAVIN1, CBX3, CCAR1, CCAR2, CCDC47, CCDC51, CCNT1, CCS, CCT2, CCT3, CCT4, CCT5, CCT6A, CCT7, CCT8, CD151, CD276, CD2BP2, CD320, CD44, CD46, CD47, CD55, CD59, CD63, CD81, CD9, CDA, CDC27, CDC37, CDC42, CDC5L, CDC73, CDK2, CDK5, CDK9, CDSN, CEBPZ, CELF1, CERS2, CFL1, CHCHD3, CHD4, CHD8, CHERP, CHLSN, CHMP1A, CHMP6, CHORDC1, CHTOP, CIAO1, CIAO2B, CIAPIN1, CISD1, CISD2, CKAP4, CKAP5, CKB, CLCC1, CLIC1, CLPTM1, CLPTM1L, CLPX, CLTA, CLTB, CLTC, CLUH, CMBL, CMC1, CMC4, CMPK1, CMSS1, CNIH4, CNN2, CNN3, CNOT1, CNOT12, CNP, CNPY2, COA3, COASY, COL8A1, COLGALT1, COMT, COPA, COPB1, COPB2, COPE, COPG1, COPG2, COPS3, CORO1C, COX15, COX17, COX20, COX4I1, COX5A, COX5B, COX6A1, COX6B1, COX6C, COX7A2, COX7A2L, COX7C, COXFA4, CPS1, CPSF1, CPSF2, CPT1A, CPT2, CPVL, CRKL, CROCC, CRYBA1, CSDE1, CSE1L, CSK, CSNK2A2, CSRP1, CSRP2, CSTB, CSTF1, CSTF2, CTBP2, CTNNA1, CTNND1, CTPS1, CTPS2, CTR9, CTSB, CTSC, CTSD, CTSZ, CTTN, CUL4A, CYB5B, CYB5R1, CYB5R3, CYC1, CYP51A1, DAB2, DAD1, DAG1, DAGLB, DARS1, DBN1, DCAF1, DCAF13, DCD, DCTN1, DCTN2, DCTPP1, DDB1, DDOST, DDRGK1, DDX1, DDX17, DDX18, DDX20, DDX21, DDX23, DDX24, DDX27, DDX31, DDX39B, DDX42, DDX46, DDX47, DDX5, DDX50, DDX52, DDX54, DDX56, DDX6, DECR2, DEK, DFFA, DHCR7, DHODH, DHRS1, DHRS3, DHRS7, DHX15, DHX16, DHX30, DHX36, DHX8, DHX9, DIAPH1, DIDO1, DIMT1, DIS3, DKC1, DLAT, DLST, DNAAF5, DNAJA1, DNAJA2, DNAJA3, DNAJB11, DNAJB12, DNAJB4, DNAJC10, DNAJC11, DNAJC13, DNAJC19, DNAJC2, DNAJC7, DNM1L, DNM2, DNMT1, DNPEP, DPM1, DPM3, DPYSL2, DRG1, DSC1, DSG1, DSG2, DSP, DSTN, DUSP23, DUSP3, DUT, DYNC1H1, DYNC1I2, DYNC1LI1, DYNLL1, EBNA1BP2, EBP, ECE1, ECEL1, ECH1, ECHS1, ECI2, ECSIT, EDC3, EDC4, EDF1, EEF1A2, EEF1B2, EEF1D, EEF1G, EEF2, EFEMP1, EFHD2, EFTUD2, EGFR, EHD1, EIF2A, EIF2AK2, EIF2B1, EIF2B2, EIF2B3, EIF2B4, EIF2B5, EIF2S1, EIF2S2, EIF3A, EIF3B, EIF3D, EIF3E, EIF3F, EIF3G, EIF3H, EIF3I, EIF3J, EIF3K, EIF3L, EIF4A3, EIF4B, EIF4E, EIF4G1, EIF5, EIF5B, EIF6, ELAVL1, ELOB, ELOC, ELOVL5, ELP1, EMC1, EMC10, EMC2, EMC3, EMC4, EMC7, EMC8, EMD, EMG1, EML4, ENG, ENO1, ENY2, EPB41L2, EPHB4, EPHX1, EPRS1, ERAL1, ERGIC1, ERGIC2, ERGIC3, ERH, ERLIN1, ERLIN2, ERMP1, ERO1A, ERP29, ERP44, ESYT1, ESYT2, ETF1, ETFB, EWSR1, EXOC4, EXOC5, EXOSC1, EXOSC10, EXOSC4, EXOSC5, EXOSC6, EXOSC7, EXOSC8, EXOSC9, EZR, FABP5, FADS1, FADS3, FAF1, FAF2, FAM120A, FAM162A, FAM3C, FAM91A1, FANCI, FAR1, FARP1, FARSA, FARSB, FAS, FASN, FASTKD4, FAU, FBL, FBN2, FBXO22, FBXO3, FDFT1, FDPS, FEN1, FERMT2, FH, FHL1, FHL2, FHL3, FKBP10, FKBP4, FKBP8, FLG, FLG2, FLII, FLNA, FLNB, FLOT1, FLOT2, FLYWCH2, FMR1, FN3K, FN3KRP, FNDC3A, FNDC3B, FOXRED1, FRG1, FSCN1, FTSJ3, FUBP1, FUBP3, FUS, FXR2, G3BP1, G3BP2, G6PD, GADD45GIP1, GALK1, GALNT1, GALNT2, GALNT6, GALNT7, GANAB, GAPDH, GAPVD1, GART, GBA1, GBE1, GBF1, GCAT, GCLC, GCLM, GCN1, GDAP1, GDI2, GEMIN4, GEMIN5, GFPT1, GGCT, GGCX, GHITM, GLCE, GLE1, GLG1, GLOD4, GLRX3, GLUD1, GMDS, GMPS, GNA13, GNAI1, GNAI2, GNAI3, GNAS, GNB1, GNB1L, GNB2, GNB4, GNG12, GNG5, GNL2, GNL3, GNL3L, GOLGA4, GOLGB1, GOLIM4, GOLM1, GOLT1B, GOSR1, GOSR2, GOT2, GPAA1, GPATCH1, GPATCH4, GPD2, GPI, GPRC5A, GPS1, GPX8, GRB2, GRWD1, GSDME, GSPT1, GSR, GSTM3, GSTP1, GTF2I, GTF3C1, GTF3C2, GTF3C3, GTF3C5, GTPBP4, H1-10, H1-2, H3-7, H4C1, HACD2, HACD3, HACL2, HADHA, HADHB, HAGH, HAT1, HAX1, HCCS, HCFC1, HDAC1, HDAC10, HDAC2, HDAC6, HDGF, HDLBP, HEATR1, HECTD1, HELLS, HEXIM1, HINT1, HK1, HK2, HLA-A, HLA-B, HLA-C, HM13, HMGN2, HMOX2, HNRNPA0, HNRNPA2B1, HNRNPA3, HNRNPAB, HNRNPC, HNRNPD, HNRNPDL, HNRNPF, HNRNPH1, HNRNPH2, HNRNPH3, HNRNPK, HNRNPL, HNRNPM, HNRNPR, HNRNPU, HNRNPUL1, HP1BP3, HPDL, HPRT1, HRNR, HSD17B10, HSD17B12, HSD17B4, HSDL1, HSDL2, HSP90AA1, HSP90AB1, HSP90B1, HSPA14, HSPA2, HSPA4, HSPA4L, HSPA5, HSPA8, HSPA9, HSPB1, HSPBP1, HSPD1, HSPE1, HSPH1, HTATIP2, HUWE1, IARS1, ICAM1, IDH3B, IFI16, IGF2BP1, IGF2BP2, IGF2BP3, IGF2R, IGFBP4, IGSF8, IK, IKBIP, ILF2, ILF3, ILK, IMMT, IMP3, IMPDH2, INF2, INPPL1, INTS3, IPO11, IPO4, IPO5, IPO7, IPO8, IPO9, IQGAP1, ISCU, ISG15, ISOC2, ITGA1, ITGA5, ITGAV, ITGB1, ITPR1, ITPR3, ITPRIP, IVNS1ABP, JAGN1, JUP, KARS1, KCTD3, KDM1A, KHDRBS1, KHSRP, KIAA2013, KIDINS220, KIF11, KIF2A, KIF2C, KIF5B, KNTC1, KPNA1, KPNA2, KPNA4, KPNB1, KPRP, KRT1, KRT10, KRT14, KRT16, KRT17, KRT18, KRT19, KRT2, KRT31, KRT33B, KRT5, KRT6A, KRT7, KRT77, KRT78, KRT8, KRT80, KRT81, KRT9, KTN1, KYNU, L1CAM, LAMB1, LAMC1, LAMP1, LAMP2, LAMTOR1, LANCL1, LANCL2, LARP1, LARP4, LARS1, LAS1L, LASP1, LBR, LCLAT1, LDHA, LDHB, LDLR, LETM1, LGALS1, LGALS3, LGALS3BP, LGALS7, LIMA1, LIN7C, LMAN1, LMAN2, LMAN2L, LMNA, LMNB1, LMNB2, LONP1, LPCAT1, LPCAT3, LRPPRC, LRRC40, LRRC59, LSG1, LSM12, LSM14A, LUC7L, LUC7L2, LYAR, LYPLA2, LYSMD2, M6PR, MACF1, MACROD1, MACROH2A1, MAD2L1, MAGED2, MAGT1, MAN1B1, MAN2A1, MAOB, MAP4, MAP7, MAPK1, MARCKS, MAT2A, MAT2B, MATR3, MBOAT7, MBP, MCAM, MCCC2, MCM2, MCM3, MCM4, MCM5, MCM6, MCM7, MCMBP, MCU, MDH1, MDH2, MDN1, MED1, METAP2, METTL2A, MFF, MFN1, MFN2, MGAT2, MGMT, MGST1, MGST3, MIA3, MIF, MKI67, MLEC, MLKL, MLST8, MMS19, MOCOS, MOGS, MON2, MOV10, MPC2, MPDU1, MPHOSPH10, MPZL1, MRE11, MRPL11, MRPL14, MRPL15, MRPL17, MRPL18, MRPL2, MRPL22, MRPL23, MRPL24, MRPL28, MRPL37, MRPL38, MRPL39, MRPL4, MRPL43, MRPL44, MRPL48, MRPL49, MRPL53, MRPL55, MRPL57, MRPS16, MRPS22, MRPS30, MRPS34, MRPS9, MRTO4, MSH2, MSH6, MSI2, MSN, MSRB3, MT-CO2, MT-CO3, MTA2, MTAP, MTCH1, MTCH2, MTDH, MTFP1, MTHFD1, MTHFD1L, MTOR, MTPN, MTREX, MTX1, MTX2, MVB12A, MVP, MYBBP1A, MYCBP, MYCBP2, MYD88, MYH10, MYH14, MYH9, MYL6, MYO1B, MYO1C, MYO1E, MYOF, MYPN, NACA, NADK2, NAMPT, NAP1L1, NAP1L4, NAPA, NARF, NARS1, NASP, NAT10, NAXE, NBDY, NBN, NCAPD2, NCAPG, NCAPH, NCBP1, NCBP2AS2, NCDN, NCEH1, NCKAP1, NCLN, NCSTN, NDC1, NDUFA10, NDUFA11, NDUFA12, NDUFA13, NDUFA2, NDUFA5, NDUFA8, NDUFA9, NDUFAF2, NDUFAF3, NDUFAF4, NDUFB1, NDUFB10, NDUFB11, NDUFB3, NDUFB4, NDUFB5, NDUFB6, NDUFB7, NDUFB9, NDUFC2, NDUFS1, NDUFS2, NDUFS3, NDUFS5, NDUFS6, NDUFS7, NDUFS8, NDUFV1, NDUFV2, NEK9, NELFB, NFKB2, NFXL1, NGDN, NHP2, NIBAN2, NIFK, NIP7, NIPSNAP1, NKAPL, NKRF, NME1, NMT1, NNMT, NNT, NOC2L, NOC3L, NOC4L, NOL10, NOL3, NOL6, NOL9, NONO, NOP14, NOP16, NOP2, NOP56, NOP58, NOP9, NOSIP, NPC1, NPEPL1, NPEPPS, NPLOC4, NPM1, NPM3, NR3C1, NRDC, NSA2, NSDHL, NSF, NSUN2, NT5C3A, NT5DC2, NTMT1, NTPCR, NUBP1, NUCLEOLIN, NUDC, NUDCD1, NUDT16L1, NUDT21, NUFIP2, NUMA1, NUP107, NUP133, NUP153, NUP155, NUP160, NUP188, NUP205, NUP210, NUP214, NUP35, NUP43, NUP85, NUP88, NUP93, NUP98, NXF1, OAT, OCIAD1, OCIAD2, ODR4, OGDH, OGFR, OGT, OLA1, OPA1, OSBP, OSBPL8, OTUB1, OXA1L, P4HA1, P4HB, PA2G4, PABPC4, PABPN1, PACSIN3, PAF1, PAICS, PAK1IP1, PALLD, PANK4, PAPSS1, PAPSS2, PARK7, PARN, PARP1, PARS2, PBRM1, PBXIP1, PC, PCBP1, PCID2, PCMT1, PCNA, PCYOX1, PCYT1A, PDCD11, PDCD2L, PDCD4, PDCD6, PDCD6IP, PDE12, PDE3A, PDHA1, PDHB, PDIA3, PDIA4, PDIA6, PDS5A, PDS5B, PDXDC1, PEBP1, PEF1, PELO, PELP1, PES1, PEX14, PEX16, PEX3, PFAS, PFDN1, PFDN2, PFDN4, PFDN5, PFKL, PFKM, PFKP, PFN1, PFN2, PGAM1, PGAM5, PGD, PGK1, PGLS, PGP, PGRMC1, PGRMC2, PHB1, PHB2, PHF5A, PHF6, PHGDH, PHKB, PI4K2A, PIGK, PIGS, PIGT, PIGU, PIK3R4, PIP, PITHD1, PITPNB, PKM, PKN2, PKP3, PLA2G4A, PLAA, PLCD3, PLD1, PLEC, PLIN3, PLIN4, PLK1, PLOD1, PLOD2, PLOD3, PLPBP, PLRG1, PLS3, PLXNB2, PML, PMPCB, PNN, PNO1, PNPLA6, PNPO, PODXL, PODXL2, POLA1, POLD2, POLD3, POLDIP2, POLDIP3, POLR1C, POLR1G, POLR2A, POLR2B, POLR2H, PON2, POP1, POR, PPA1, PPAT, PPIA, PPIB, PPIG, PPIL2, PPM1G, PPME1, PPP2R1A, PPP4C, PPP4R3A, PPP6C, PPP6R3, PPT1, PRAF2, PRDX1, PRDX2, PRDX3, PRDX4, PRDX5, PRDX6, PREB, PRIM2, PRKAR2A, PRKCSH, PRKDC, PRKRA, PRMT1, PRMT3, PRMT5, PROCR, PRPF19, PRPF3, PRPF38A, PRPF38B, PRPF4, PRPF40A, PRPF6, PRPF8, PRPS1, PRPSAP1, PRRC1, PRRC2C, PRSS21, PRSS56, PSAP, PSMA1, PSMA3, PSMA4, PSMA5, PSMA6, PSMB1, PSMB3, PSMB4, PSMB5, PSMC1, PSMC2, PSMC3, PSMC4, PSMC5, PSMC6, PSMD1, PSMD11, PSMD12, PSMD13, PSMD14, PSMD2, PSMD3, PSMD5, PSMD6, PSMD7, PSMD8, PSMD9, PSME1, PSME2, PSME3, PTBP1, PTBP3, PTDSS1, PTGES2, PTGES3, PTGFRN, PTMA, PTMS, PTPMT1, PTPN1, PTPN11, PTPN2, PTPRF, PTRH2, PUF60, PUM3, PURA, PURB, PVR, PWP1, PWP2, PXDN, PYCR2, PYCR3, PYGL, QRICH1, QSOX2, RAB10, RAB14, RAB18, RAB1A, RAB21, RAB24, RAB27A, RAB2A, RAB30, RAB31, RAB32, RAB34, RAB35, RAB3GAP1, RAB5A, RAB5B, RAB5C, RAB6A, RAB7A, RAB8A, RAB8B, RAB9A, RABAC1, RACGAP1, RACK1, RAD21, RAD50, RAE1, RALA, RALY, RAN, RANBP1, RANBP2, RANBP9, RANGAP1, RAP1A, RAP1B, RARS1, RBBP4, RBBP7, RBM10, RBM12, RBM14, RBM25, RBM28, RBM39, RBM8A, RBMX, RCC2, RCN1, RCN2, RDH10, RDH11, RDH14, RDX, RECQL, REEP4, REEP5, RELA, RER1, RETSAT, RFC2, RFC3, RFC4, RFC5, RFT1, RHEB, RHOB, RHOF, RHOG, RHOT1, RHOT2, RICTOR, RIF1, RIMOC1, RIPK3, RMDN3, RMP64, RNF121, RNF213, RNH1, RNMT, RNPEP, RNPS1, RO60, ROBO1, ROCK2, ROMO1, RPA1, RPF2, RPL10, RPL10A, RPL11, RPL12, RPL13, RPL14, RPL15, RPL18, RPL18A, RPL19, RPL21, RPL22, RPL23, RPL23A, RPL24, RPL27, RPL27A, RPL28, RPL29, RPL3, RPL30, RPL31, RPL32, RPL34, RPL35, RPL35A, RPL36, RPL37A, RPL38, RPL4, RPL5, RPL6, RPL7, RPL7A, RPL7L1, RPL8, RPL9, RPLP1, RPLP2, RPN1, RPN2, RPP30, RPS11, RPS12, RPS13, RPS14, RPS15, RPS15A, RPS16, RPS17, RPS18, RPS19, RPS2, RPS20, RPS21, RPS23, RPS24, RPS25, RPS27, RPS27L, RPS28, RPS29, RPS3, RPS3A, RPS4X, RPS5, RPS6, RPS6KA3, RPS7, RPS8, RPS9, RPSA, RRBP1, RRM1, RRP1, RRP12, RRP15, RRP1B, RRP8, RRS1, RSL1D1, RSL24D1, RTCB, RTF2, RTN3, RTN4, RTRAF, RUVBL1, RUVBL2, S100A10, S100A11, S100A13, S100A16, S100A4, S100A6, S100A8, S100A9, SACK1A, SACM1L, SAFB, SAMM50, SAP18, SAR1A, SARNP, SART1, SART3, SCAMP1, SCAMP2, SCAMP3, SCARB1, SCARB2, SCCPDH, SCD, SCFD1, SCRIB, SCYL1, SDCBP, SDHA, SDHB, SEC11A, SEC13, SEC16A, SEC22B, SEC23A, SEC23B, SEC23IP, SEC24A, SEC24C, SEC24D, SEC31A, SEC61B, SEC61G, SEC62, SEC63, SEH1L, SEL1L, SERBP1, SERPINB1, SERPINB12, SERPINB3, SERPINB6, SERPINH1, SF1, SF3A1, SF3A2, SF3A3, SF3B1, SF3B2, SF3B3, SF3B4, SF3B5, SF3B6, SFN, SFPQ, SFXN1, SFXN3, SGPL1, SH3GL1, SHC1, SHKBP1, SHMT2, SHTN1, SIAH1, SIGMAR1, SIN3A, SIRT5, SKIC2, SKIC3, SKIC8, SKP1, SLC12A7, SLC16A1, SLC16A3, SLC16A7, SLC1A3, SLC1A5, SLC25A1, SLC25A10, SLC25A11, SLC25A12, SLC25A13, SLC25A19, SLC25A20, SLC25A22, SLC25A24, SLC25A3, SLC25A32, SLC25A4, SLC25A5, SLC25A6, SLC27A2, SLC2A1, SLC30A1, SLC35A4, SLC35B2, SLC38A1, SLC39A10, SLC39A14, SLC3A2, SLC4A7, SLC67A1, SLC7A1, SLC7A2, SLC7A5, SLIRP, SLTM, SMAP1, SMARCA4, SMARCA5, SMARCC1, SMARCC2, SMARCE1, SMC1A, SMC2, SMC3, SMC4, SMCHD1, SMN1, SMNDC1, SMPD4, SMU1, SNAP23, SNCA, SND1, SNRNP200, SNRNP70, SNRPA, SNRPA1, SNRPB2, SNRPC, SNRPD1, SNRPD2, SNRPD3, SNRPE, SNRPF, SNTB1, SNU13, SNW1, SNX1, SNX2, SNX27, SNX5, SNX6, SNX9, SOAT1, SOD1, SON, SORT1, SPART, SPATS2, SPCS1, SPCS2, SPCS3, SPRR1A, SPTAN1, SPTBN1, SPTBN2, SPTLC1, SPTLC2, SQSTM1, SREK1IP1, SRP14, SRP54, SRP68, SRP72, SRP9, SRPK1, SRPRA, SRPRB, SRRM1, SRRM2, SRRT, SRSF1, SRSF11, SRSF3, SRSF5, SRSF6, SRSF7, SRSF9, SSB, SSBP1, SSR1, SSR3, SSR4, SSRP1, STAG2, STAT1, STAT3, STEAP3, STEAP4, STEEP1, STIM1, STIP1, STOM, STOML2, STRAP, STRN3, STT3A, STT3B, STX12, STX4, STX5, STX6, STX7, STX8, STXBP3, SUB1, SUGP2, SUGT1, SUN1, SUN2, SUPT16H, SUPT5H, SUPT6H, SURF1, SURF4, SYMPK, SYNCRIP, SYNGR2, TAF15, TAGLN2, TALDO1, TAP1, TAP2, TARDBP, TARS1, TARS2, TASOR, TBC1D10B, TBC1D15, TBC1D4, TBCD, TBL1XR1, TBL2, TBL3, TCEA1, TCERG1, TCOF1, TCP1, TDRD3, TECR, TELO2, TEX10, TFAM, TFCP2, TFIP11, TFRC, THEM6, THOC1, THOC2, THOC3, THOC5, THOC6, THRAP3, TIGAR, TIMM10, TIMM13, TIMM29, TIMM44, TIMM50, TIMM9, TIMMDC1, TK1, TKT, TLE3, TLN1, TM9SF1, TM9SF2, TM9SF3, TM9SF4, TMA16, TMCO1, TMED1, TMED10, TMED2, TMED3, TMED4, TMED5, TMED9, TMEM106B, TMEM109, TMEM11, TMEM126A, TMEM161A, TMEM165, TMEM205, TMEM209, TMEM214, TMEM223, TMEM237, TMEM33, TMEM43, TMEM65, TMOD3, TMPO, TMSB10, TMSB4X, TMT1A, TMTC3, TMX1, TNPO1, TNPO2, TNPO3, TNS1, TNS3, TOMM22, TOMM40, TOMM70, TOP1, TOP2A, TOR1AIP1, TOR1AIP2, TP53BP1, TPD52, TPD52L2, TPI1, TPM4, TPR, TRA2A, TRA2B, TRAP1, TRAPPC5, TRIM25, TRIM28, TRIM32, TRIM33, TRIM47, TRIM65, TRIP10, TRIP13, TRIP6, TRIR, TRMT10C, TRMT112, TRMT1L, TSG101, TSLIG3A, TSLIG3B, TSPAN13, TSPAN3, TSPAN6, TSPO, TSR1, TTC1, TTC27, TTLL12, TUBA1B, TUBA1C, TUBA4A, TUBB, TUBB3, TUBB4B, TUBB6, TUBB8, TUBGCP2, TUBGCP3, TUBGCP4, TUFM, TUT4, TXLNG, TXN, TXNDC12, TXNDC17, TXNDC5, TXNL1, TXNRD1, U2AF1, U2AF2, U2SURP, UBA1, UBA2, UBA5, UBA6, UBAC2, UBAP2L, UBE2L3, UBE2M, UBE2O, UBE3C, UBR4, UBR5, UBXN1, UBXN4, UCHL5, UCK2, UFL1, UGDH, UGGT1, UMPS, UNC45A, UPF1, UPF3B, UPP1, UQCC2, UQCR10, UQCRB, UQCRC1, UQCRC2, UQCRQ, URB1, USE1, USO1, USP10, USP15, USP24, USP39, USP5, USP7, USP9X, UTP18, UTP20, UTP4, VAC14, VAMP3, VAMP7, VAMP8, VANGL1, VAPA, VAPB, VARS1, VAT1, VBP1, VCL, VCP, VDAC1, VDAC2, VDAC3, VIM, VIRMA, VKORC1, VKORC1L1, VPS28, VPS35, VPS37B, VPS45, VPS4A, VTI1B, WARS1, WASF2, WASHC5, WDHD1, WDR12, WDR18, WDR26, WDR3, WDR36, WDR43, WDR45B, WDR46, WDR74, WDR75, WDR77, WFS1, WLS, WRNIP1, XAB2, XPO1, XPO5, XPO7, XPOT, XRCC5, XRCC6, XRN2, XXYLT1, YARS1, YBX1, YBX3, YEATS4, YIF1A, YIPF5, YME1L1, YRDC, YTHDC1, YTHDF2, YWHAB, YWHAE, YWHAG, YWHAH, YWHAQ, YWHAZ, ZC3H14, ZC3H15, ZC3HAV1, ZC3HAV1L, ZFPL1, ZFR, ZMPSTE24, ZNF207, ZNF326, ZW10, ZYX
